Gene lists read by software from the paper's tables and supplementary files (Rummagene). Names were converted to human gene symbols, whatever the organism studied; row order is not kept.

Genes (20): ID1, CDH1, CD24, FOSL1, SNAI2, MKI67, NANOG, CDH2, SOX2, PGR, SNAI1, ESR1, CCNA2, ABCG2, VIM, POU5F1, CD44, ERBB2, DNER, ALDH1A3
Column: mmc2.xlsx-Primer_Info-Gene
Caption: level (Figures 1D and 1E). Detailed gene and qPCR assay information is provided in **Table S1**  Table S1. Detailed Primer and Target Gene Information, Related to Experimental Procedures and Figures 1–7

Genes (21): SNAI1, ABCG2, MKI67, FOSL1, CDH2, VIM, SNAI2, NANOG, EPCAM, ERBB2, ITGA6, DNER, PGR, CDH1, POU5F1, SOX2, ID1, CCNA2, ESR1, ALDH1A3, CD44
Column: mmc2.xlsx-Primer_Info-Ensembl_Gene_ID

Genes (74): MUC1, PROM1, CD24, CCNE2, H2AC18, ALDH1A3, E2F7, KRT8, RBL2, CDH1, NOTCH1, DNER, MKI67, H2AC6, FUS, PCNA, RPS10, CA9, ACTB, PA2G4, CCNE1, NOTCH4, DLL1, HIF1A, E2F1, SOX2, E2F4, CDH2, NOTCH2, NOTCH3, SNAI2, SNAI1, H2AJ, CCNB1, CDK4, ALDH1A1, KRT14, YWHAZ, POLR2A, SAXO6, RPL7, RBL1, ERBB2, CDC25A, POU5F1, ABCG2, SOX9, RPS26, GAPDH, PGR, NANOG, CBX3, TAF15, PPARG, GADD45A, H2AX, FOSL1, EWSR1, RB1, HES1, CCND1, ID1, KRT18, VIM, CCND3, ESR1, HES2, CDKN1A, CCNA2, ACTA2, TP53, CD44, GMNN, MYC
Column: mmc2.xlsx-Target_and_Primer_Information-Gene

Genes (68): KRT14, FOSL1, NANOG, GADD45A, EWSR1, ALDH1A3, HES1, PCNA, CCNE1, CCND3, CA9, POLR2A, RB1, H2AC6, ACTB, CDH1, PA2G4, CCNE2, EPCAM, E2F7, YWHAZ, CDKN2A, SNAI1, NOTCH1, PGR, TP53, RBL2, CDC25A, DLL1, ITGA6, RBL1, ESR1, HES2, CDH2, H2AJ, NOTCH3, RPL7, E2F4, ACTA2, SOX9, ERBB2, CCNA2, ALDH1A1, ID1, POU5F1, HIF1A, SNAI2, SAXO6, CD44, SOX2, E2F1, MUC1, DNER, PPARG, KRT8, CCNB1, TAF15, H2AX, FUS, RPS26, ABCG2, NOTCH4, NOTCH2, CDKN1A, MKI67, CD24, VIM, CDK4
Column: mmc2.xlsx-Target_and_Primer_Information-Ensembl_Gene_ID

Genes (78): ID1, CCND3, CDK2, RB1, SNAI1, CD24, CDKN1A, PCNA, CDK4, PPARG, TP53, DLL1, RUNX1, H2AJ, CD44, EIF1, CCND1, H2AC6, VIM, DDIT3, CDK6, E2F7, ITGA6, E2F1, EWSR1, NANOG, SAXO6, GAPDH, CCNB2, H2AC18, KRT18, NOTCH1, CCNA2, SOX9, CCNB1, FUS, ALDH1A3, KRT8, CBX3, DNER, PA2G4, HIF1A, RBL1, SOX2, MCM6, RPL7, EPCAM, ERBB2, POU5F1, CCNE2, RPS10, BCL2A1, NOTCH3, TAF15, RBL2, MYC, S100A4, SNAI2, CDH1, FOSL1, HES2, HES1, GMNN, ESR1, TWIST1, YWHAZ, MUC1, MKI67, CDC25A, MAGOH, E2F4, GADD45A, ACTA2, ABCG2, CCNE1, PGR, FAP, CDT1
Column: mmc6.xlsx-Normoxic_and_Hypoxic_Cells-Unnamed_0; mmc6.xlsx-Identified_SOM_Groups-Unnamed_0
Caption: Figure 5B (Figures S4F–S4G). Descriptive statistics for all 80 analyzed genes are presented in **Table S5**  Table S5. Descriptive Statistics of Normoxic and Hypoxic MCF7 Cells, Related to Figure 5

Genes (24): MKI67, PGR, FOSL1, DNER, NANOG, ESR1, SNAI2, GAPDH, ALDH1A1, VIM, CCNA2, CDH1, SNAI1, CD44, ABCG2, EIF1, EPCAM, SOX2, ITGA6, CD24, POU5F1, ID1, RPS10, ERBB2
Column: mmc7.xlsx-ER_Tumor_Sample-Unnamed_0; mmc7.xlsx-ER-_Tumor_Sample-Unnamed_0
Caption: period. Overall, cells from the primary tumors displayed lower mean expression of most genes (**Table S6**)  Table S6. Descriptive Statistics of ERα+ and ERα− Primary Breast Cancer Samples, Related to Figure 4

Genes (22): PGR, SNAI2, CCNA2, FOSL1, MKI67, CDH2, SNAI1, CD44, POU5F1, ABCG2, ALDH1A1, ESR1, CDH1, ITGA6, EPCAM, DNER, NANOG, VIM, CD24, ERBB2, SOX2, ID1
Column: mmc4.xlsx-CAL120_ER--Unnamed_0; mmc4.xlsx-MDA231_ER--Unnamed_0; mmc3.xlsx-MCF7_ER-Unnamed_0; mmc3.xlsx-T47D_ER-Unnamed_0
Caption: expression of most genes (Table S6) compared with the cell lines (Tables S2 and **S3**)  Table S3. Descriptive Statistics of MDA231 and CAL120 Monolayer and Anoikis-Resistant Single Cells, Related to Figure 3

Genes (22): ALDH1A3, MKI67, VIM, ESR1, CD24, ITGA6, CDH2, CDH1, NANOG, POU5F1, PGR, ERBB2, ABCG2, DNER, SOX2, CD44, SNAI1, CCNA2, ID1, SNAI2, FOSL1, EPCAM
Column: mmc5.xlsx-MCF7_monolayer-Unnamed_1; mmc5.xlsx-MCF7_anoikis-resistant-Unnamed_1; mmc5.xlsx-T47D_monolayer-Unnamed_1; mmc5.xlsx-T47D_anoikis-resistant-Unnamed_1; mmc5.xlsx-MDA231_monolayer-Unnamed_1; and 3 more
Caption: cells, accompanied by an increase of common correlations in MCF7 and T47D AR cells (**Table S4**)  Table S4. Single-Cell Gene Correlations of Monolayer and Anoikis-Resistant Cells, Related to Figures 2 and 3

Paper: PMC4719187
